Paper: PMC12570183
Gene lists read by software from the paper's tables and supplementary files (Rummagene). Names were converted to human gene symbols, whatever the organism studied; row order is not kept.

Column: mmc1.docx-0-Gene_abbreviation_name
Genes (8): ACSL1 ANGPTL4 APOA1 CPT1A GAPDH PCK1 PLIN4 RXRG
